Source: Rummagene, which extracts columns of genes from supplementary tables. Genes are given as human symbols even where the study used another organism, and not in the table's order.

Genes (20): DNMT1, DNMT3L, FOXD3, HIF1A, HMGA1, HOXB3, HOXB4, LMO2, MYF6, NANOG, OLIG2, PAX4, PDX1, PITX3, POU5F1, RUNX1, SOX1, SOX2, TCF7, UTF1
Column: f1000research-9-81433.nxml--KM-2004
Caption: Table 1, Table 2, and **Table 3**  Hepatocyte transcription factor search.Landmark factors are highlighted in blue and the bottom row shows Recall@20. Note that KinderMiner and BEST have been censored to articles published through 2009, whereas the other methods have no such censoring, giving them the advantage of access to the landmark papers and moreNFKB1IRF6TP53HNF4AMYCJUNPPARAESR1HNF1ASTAT3NR3C1FOSBNR1I2AHRFOSPPARGMBD2ONECUT1HNF1BFKHL1643% (3/7)

Genes (20): FOS, GATA1, HIF1A, HOXB4, JUN, LBX1, MSC, MYC, MYF5, NEUROD1, PAX3, PDX1, POU5F1, RUNX1, SOX2, SP1, SPI1, STAT3, TBX1, TP53
Column: f1000research-9-81433.nxml--BEST-2004

Genes (20): FOXO3, GATA4, GATA5, GATA6, HAND2, HDAC5, HDAC9, ILK, ISL1, MEF2A, MEF2C, MSC, NFATC3, NFATC4, NKX2-5, SRF, STAT3, TBX18, TBX20, TBX5
Column: f1000research-9-81433.nxml--KM-2008

Genes (20): AR, FOS, FOSB, GATA4, HIF1A, IRF6, JUN, MEF2A, MSC, NFKB1, NKX2-5, NR3C2, POU5F1, PPARA, PPARG, SRF, STAT3, TBX5, TLX2, TP53
Column: f1000research-9-81433.nxml--BEST-2008

Genes (17): FOXA1, FOXA2, FOXA3, FOXF1, FOXO1, HNF1A, HNF1B, HNF4A, NEUROD1, NR0B2, NR1H4, NR1I2, NR1I3, PAX4, PBX2, PDX1, PROX1
Column: f1000research-9-81433.nxml--KM-2009

Genes (20): AHR, ESR1, FOS, FOSB, FOXM1, HNF1A, HNF1B, HNF4A, IRF6, JUN, MBD2, MYC, NFKB1, NR1I2, NR3C1, ONECUT1, PPARA, PPARG, STAT3, TP53
Column: f1000research-9-81433.nxml--BEST-2009

Paper: PMC8756297
